Paper: PMC2770077
Gene lists read by software from the paper's tables and supplementary files (Rummagene). Names were converted to human gene symbols, whatever the organism studied; row order is not kept.

Column: 1471-2407-9-371.nxml--Gene
Caption: Oligonucleotides were obtained from MWG Eurofins (Martinsried, Germany). Their sequences are listed in Table **1**  Oligonucleotides used for RT-PCR and ChIPHEXHMX1HMX2HMX3MSX1MSX2NKX1-1NKX1-2NOTCH3TEL
Genes (10): ETV6 HHEX HMX1 HMX2 HMX3 MSX1 MSX2 NKX1-1 NKX1-2 NOTCH3
